Paper: PMC11419381 (part 4 of 4)
Source: Rummagene, which extracts columns of genes from supplementary tables. Genes are given as human symbols even where the study used another organism, and not in the table's order.

Column: pgen.1011093.s025.xlsx-Sheet1-NSC_DELhom_PB_n_234
Genes (233): ABCA7 ABLIM1 ADGRB1 AFAP1 AHNAK AIF1L ALDOA ANKRD6 ARL4D ASCL1 ATP6V1H ATP9A BCL2 BCL2L1 BCR BORCS5 BRSK1 CA2 CACNA1E CACNA1I CALCRL CAPN5 CBFA2T2 CDC42EP1 CDK10 CDON CELF4 CEP104 CHAF1B CKAP4 CLIP3 CNGA3 CNN1 CNN3 CNTN2 COMT CORO2A CPAMD8 CPE CPLX2 CPNE8 CRB2 CTNND1 CTSF CYFIP2 DAB1 DCX DHX9 DIRAS1 DIXDC1 DNMT3A DOCK4 DOK5 DPYSL3 ECEL1 EFHD1 EGLN1 EML2 EML5 ENC1 ENO1 EPB41L3 EPHB6 FGFBP3 FGFR3 FHDC1 FILIP1 FOXO1 FOXO6 FRAT1 FSTL4 FUS GAA GABRB3 GAPDH GAS1 GDI1 GMIP GNAO1 GNG3 GOLGA2 GPC2 GPR176 GPR27 GRIN3A HIF3A HIP1R HNRNPF HNRNPU HSPA1A ID4 IGDCC3 ILDR2 INA INPP5J IRAK1 ITGB8 JAG1 JRK KCND3 KCNK10 KCNN3 KDM5B KIRREL2 KISS1R KLF9 L1CAM LIMCH1 LRP4 LRRC4 LRRTM2 MAPT MCAM MICAL1 MXRA8 MYD88 MYO10 MYO16 MYO1B MYO1D NAV3 NBAS NCALD NCAM1 NCR3LG1 NDRG4 NEDD9 NEFH NEFL NEFM NEO1 NIPSNAP1 NLGN4X NMNAT2 NPPC NPY1R NRCAM NRXN3 OBSCN OLFM2 OSBPL3 OTP P2RX3 PARD3B PCBP4 PCDH1 PCDHGA10 PCDHGB6 PCLO PFKM PHLDA3 PIK3IP1 PKM PLAAT3 PLCD1 PLIN2 PLK2 PLK3 PLXND1 PREX1 PRICKLE2 PRKCA PRKCQ PTPRN RAB11FIP5 RAI14 RAP1GAP RBMS3 RDH13 RGS9 RIMS3 RIMS4 ROBO1 ROBO3 RPS6KA2 RTN1 RTN2 SAMD4A SAPCD2 SCN2A SCN3B SCUBE3 SECISBP2 SEZ6L2 SGCB SHC2 SHISA7 SKI SLC12A4 SLC13A3 SLC1A2 SLC44A2 SNCAIP SPARC SPOCK1 SPTAN1 SRGAP3 SRSF7 STAT1 STC1 STMN2 STMN4 STRA6 STX3 STXBP1 SVIL SVOP SYN1 SYN3 SYNJ1 SYTL2 TBC1D30 TCF7 TENM2 THBS4 TMEM130 TNIK TPM2 TPPP3 TPX2 TRIM67 TXNRD2 UHRF1 UNC13A UNC5A UNC79 UNC80 VPS37B VSTM2L WNT3 WNT7B ZDHHC4 ZNF397

Column: pgen.1011093.s025.xlsx-Sheet1-iNs_DELhet_PB_n_813
Genes (809): A4GALT AACS ABCD2 ABTB1 ACADVL ACAT1 ACBD6 ACOT13 ACOT7 ACTB ACTG1 ACTR10 ACTR2 ADAMTS7 ADD3 ADPRHL1 AEBP1 AGPAT1 AIFM2 AIMP2 AIP AK4 AKAP7 AKT2 ALCAM ALDH2 ALG3 AMH AMIGO1 AMOTL1 ANAPC11 ANKRD17 ANKS1B ANTXR2 ANXA5 AP1G2 APBB1 APEH APRT ARCN1 ARHGAP24 ARHGAP26 ARL16 ARL4C ARPC3 ARSB ATAD1 ATAT1 ATG16L1 ATL1 ATOX1 ATP1A1 ATP5F1B ATP5F1C ATP5F1D ATP5MC1 ATP5MC3 ATP5MF ATP5MG ATP5MK ATP5PB ATP5PF ATP6V1G2 ATP6V1H AURKAIP1 AUTS2 B3GAT2 B4GALNT4 BACH1 BAD BAG6 BANF1 BCAT2 BCL11A BCL2L1 BCR BDNF BOK BRD2 BRI3 BSG BTBD10 BTBD17 BTBD3 BTF3 C12orf57 C1QTNF1 C1QTNF4 C6orf89 CA2 CACNA2D1 CACNG5 CACNG8 CALB1 CAMK1D CAMK2A CAND2 CAPZB CARHSP1 CARM1 CBFA2T3 CBX3 CCDC136 CCDC50 CCDC78 CCDC8 CCN1 CCNI CCNJL CCNP CCT4 CCT8 CD164 CD2BP2 CD63 CDC25B CDC34 CDC42 CDC42EP4 CDH12 CDH22 CDK10 CDK9 CELF2 CEND1 CEP85L CERK CFL1 CGA CHCHD1 CHCHD6 CHD3 CHKA CHMP2A CHN1 CHRNA2 CHRNA6 CHST2 CIB2 CISD2 CKB CKLF CLMP CLPB CLTA CMC2 CMPK2 CNGB1 CNIH2 CNN2 COL11A2 COL7A1 COLGALT2 COMT COPE COPS3 COPS6 COPS7B CORO2B COTL1 COX14 COX20 COX4I1 COX5A COX5B COX6A1 COX6B1 COX7A2 COX7B COX8A COXFA4 CPLX2 CRIP2 CRMP1 CSDE1 CSRP1 CSTPP1 CTDNEP1 CTNNA1 CTTNBP2NL CUEDC2 CUTA CXCR4 CYB5A CYC1 CYRIB D2HGDH DCXR DDAH1 DDHD2 DDRGK1 DDX1 DDX17 DDX39B DEAF1 DECR1 DEPP1 DGAT1 DGUOK DHPS DHRS7 DIABLO DLG5 DLST DLX5 DNAJA1 DNAJB14 DNAJB2 DNAJC15 DNAJC7 DNM3 DPF1 DPY19L4 DPY30 DPYSL3 DPYSL5 DTD1 DUSP15 DUSP6 DVL3 DYM DYNC1I2 DYNC1LI1 DYNLRB1 DYNLT1 ECE2 ECH1 ECSIT EFR3A EFR3B EGLN1 EGLN3 EGR1 EHBP1L1 EIF3E EIF3G EIF3I EIF3L EIF3M EIF4EBP2 EIF5A ELAPOR1 ELOC EMID1 EML1 EML3 EML5 ENY2 EPB41 EPB41L2 EPB41L3 EPHA5 EPN1 EPRS1 EPS8L2 ERF ERH ESD EXOC1 EZH2 EZR FAM114A1 FAM120A FAM162A FEZ1 FGD6 FGF17 FGF9 FGFR1 FH FIG4 FKBP10 FKBP1A FKBP2 FNIP2 FOS FOXK1 FOXO3 FSTL4 FXR1 FYN GABRB3 GABRG1 GABRR1 GADD45GIP1 GALNT7 GALNTL6 GANAB GARS1 GBA2 GDI1 GDI2 GEMIN2 GFRA3 GGA2 GGPS1 GLB1L GLE1 GLRX GLRX3 GLTP GLYCTK GNAZ GNB3 GNG2 GNG3 GNG4 GNL1 GNL3L GOLGA8A GOLGA8B GOLM1 GOT2 GPAA1 GPC2 GPC5 GPR137 GPX3 GPX4 GRIN1 GRINA GSN GSTA4 GSTP1 GTPBP1 GULP1 H2BC21 H2BC5 H4C5 HAX1 HCFC1 HCRTR1 HDAC2 HDAC5 HGSNAT HIGD2A HINT1 HINT3 HNRNPAB HPS3 HRAS HRK HS3ST1 HS3ST2 HSBP1 HSD17B12 HSDL1 HSF2 HSPA4 HSPE1 ID4 IDH2 IDH3B IFTAP IL6ST ILK INA INHA INHBE IQCN IRAK3 IRF4 IRS2 ITPK1 JAGN1 JAKMIP3 JPT1 KARS1 KCMF1 KCNC2 KCND2 KCNH4 KCNJ3 KCNMB3 KCNN1 KDM1A KDM3A KIFC2 KLC1 KLF11 KLHDC3 KLHL25 KSR2 KYAT3 LAGE3 LAMTOR3 LAMTOR5 LBH LDB3 LDHA LGALS3 LIMCH1 LIMK2 LMAN2 LMCD1 LRATD2 LSM2 LSM5 LTBP1 LTBP3 LYPLA2 MAF MAMDC4 MANF MAPK12 MAPK4 MAPK8 MAPKAPK2 MAPRE2 MARS1 MARVELD1 MAVS MCAM MCRIP1 MCTP1 MCTS1 MDH2 MDK ME2 METAP1 METTL5 MFAP3L MFF MFHAS1 MGST3 MIEN1 MLST8 MMD MPC1 MPDZ MPST MRPL22 MRPL23 MRPL32 MRPL35 MRPL44 MRPL47 MRPL48 MRPL51 MRPL55 MRPS31 MST1 MTCH1 MTIF2 MTIF3 MTUS2 MYH10 MYL12B MYL6B MYO16 MZT2A NABP2 NACA NAE1 NANOS1 NAPA NAXE NCK2 NDUFA1 NDUFA12 NDUFA13 NDUFA8 NDUFAB1 NDUFAF1 NDUFB10 NDUFB2 NDUFB3 NDUFB4 NDUFS2 NDUFS4 NDUFS5 NDUFS6 NDUFS7 NDUFV1 NEB NEDD4L NEDD8 NFAT5 NFU1 NGB NKIRAS2 NME1 NME7 NMNAT2 NMT2 NOSIP NOTCH2 NOXA1 NPEPL1 NPNT NPTX1 NQO2 NR4A1 NR4A2 NRDC NRP1 NTRK1 NUDC NUDT14 NUDT9 NUTF2 NXN OARD1 OBSL1 OLA1 OLFM3 ORC5 OSBPL3 OST4 OSTF1 OTUB1 OTUD7B OTULINL OXA1L PABPC1L PAFAH1B3 PANX1 PAPSS1 PARVB PBXIP1 PCMT1 PDCD5 PDE12 PDE4D PDE8A PDE9A PDGFB PDIA2 PDPR PDRG1 PEBP1 PFDN2 PFKM PFKP PFN1 PHB2 PHF20 PHF8 PHYHIPL PHYKPL PIAS4 PIGV PIGZ PIK3R1 PIN4 PKN1 PLAA PLAGL1 PLCD1 PLCL1 PLEKHB2 PMEL PNCK PNMA1 PNPLA3 POFUT1 POLDIP2 POLR2E POLR2G POLR2K PPFIA4 PPHLN1 PPID PPP1R14B PPP1R16B PPP1R18 PPP1R3E PPP1R9A PPP2R1A PPP2R5D PPP4C PRDX1 PRDX2 PRDX5 PRELID1 PRKACB PRKCA PRKCQ PRKRA PRTFDC1 PSMA3 PSMB1 PSMB4 PSMB6 PTHLH PTPN3 PTPRG PTPRH PTPRR PYCR1 RAB30 RAB34 RAB40B RAB7A RABGAP1 RAI14 RAMP2 RANBP9 RAP1B RAP1GDS1 RARS1 RASGEF1A RASGRP2 RASSF2 RASSF7 RBIS RCN2 RFK RGP1 RGS11 RGS2 RGS4 RHEB RHOA RHOT1 RIMS1 RMND1 RNF10 RNF122 RNF167 RNF187 RNF207 ROMO1 RPL11 RPL23 RPL23A RPL24 RPL26 RPL31 RPL34 RPL35A RPL36AL RPL37 RPL37A RPL38 RPL39 RPL6 RPS14 RPS15 RPS15A RPS2 RPS24 RPS27 RPS29 RPS4Y1 RSPRY1 RSU1 RTKN RTN3 RTN4RL1 RTRAF RUNDC3A RYR2 S100A6 SAMM50 SAPCD2 SAT2 SCG2 SDC2 SEC13 SEC31A SEC61B SEH1L SEMA3B SEMA3C SERAC1 SERPINE2 SGTA SH3BGRL2 SHC1 SHROOM1 SIGMAR1 SIPA1L1 SIX1 SIX4 SLC1A5 SLC24A2 SLC25A11 SLC25A4 SLC25A6 SLC2A13 SLC6A1 SLC6A17 SLC8A1 SLC9A8 SMAD9 SMDT1 SNF8 SNRNP200 SNRPA SNRPD1 SNRPF SNRPG SNRPN SNX25 SPATS2L SPCS2 SPG21 SPHKAP SPSB4 SRP14 SSNA1 SSU72 SSX2IP STAU1 STH STK24 STK39 STRAP STRBP STT3B SURF1 SVBP SYBU SYN3 SYPL1 SYT13 SYT2 TAF1D TAFA2 TALDO1 TAPBP TBC1D30 TBC1D7 TBCE TBPL1 TECR TENM2 TENT5A TERF2IP TG TGFB1 THBS4 TIMM22 TIMP3 TIPE1 TKT TLCD3B TLK2 TLL2 TLX2 TM9SF4 TMCC1 TMEM117 TMEM120A TMEM120B TMEM126A TMEM130 TMEM143 TMEM258 TMOD1 TMSB10 TMSB15A TNNT1 TNPO3 TOMM40L TP53I3 TPGS1 TPGS2 TPX2 TRAK2 TRAPPC1 TRIM24 TRIM4 TSLIG1 TSN TUB TUBA4A TUBGCP6 TUFM TWF1 TXN TXNRD2 UBAP2L UBE2E3 UBE2L3 UBE2L6 UBE2M UBE2Z UBL5 UBXN1 UQCRC1 UQCRC2 UQCRH USP10 USP39 VAX2 VOPP1 VPS28 VPS37D VTI1B WARS1 WBP2 WDR37 WDR83OS WDR90 WIPI1 WSB2 XKR8 YARS1 YBX1 YIF1B YIPF3 YJEFN3 YWHAE ZDHHC14 ZDHHC18 ZMAT2 ZRANB1

Column: pgen.1011093.s025.xlsx-Sheet1-iNs_DELhom_PB_n_992
Genes (992): AAK1 ABCD2 ABHD12 ABHD6 ACACA ACAP2 ACAT1 ACOT7 ACP1 ACP2 ACSL3 ACSS2 ACTB ADAMTS13 ADAP1 ADD3 AFF4 AGO3 AGPAT1 AHCY AHNAK AHSA1 AIMP2 AIP AJM1 AKAP12 AKIRIN1 AKT1S1 AKT3 ALCAM ALDH2 ALG3 ALG5 ALYREF AMBRA1 ANAPC13 ANAPC15 ANAPC7 ANK2 ANKRD50 ANKRD54 ANTKMT APBB1 APEX1 APPL1 APRT ARCN1 ARFGEF1 ARHGAP21 ARHGAP24 ARHGDIA ARHGEF12 ARID2 ARID3B ARID4B ARL2BP ARL5A ARPC3 ARPC4 ARPC5L ASH1L ASXL1 ATAD2B ATAT1 ATF4 ATF7IP ATG4D ATIC ATL3 ATP11B ATP5F1B ATP5F1D ATP5IF1 ATP5MC1 ATP5MK ATP5PB ATP5PD ATP5PF ATP6AP1 ATP6V0B ATP6V0D1 ATP6V0E2 ATP6V1E1 ATP6V1G1 ATP6V1G2 ATP6V1H ATR AUP1 AURKAIP1 B3GALT6 B3GAT2 B4GALT3 B4GALT6 BAD BAG6 BBX BCAR1 BCL7B BCL7C BHLHE40 BLOC1S2 BNIP1 BNIP3L BOLA3 BORCS7 BPTF BRI3 BSG BTAF1 BTF3 BUD23 C12orf57 C2CD5 C9orf78 CA2 CACNA1C CACNA2D1 CACNB4 CALCRL CAMK2N2 CAMK4 CAND1 CAPN5 CAPZB CARM1 CBARP CBS CBX4 CCDC106 CCDC124 CCDC14 CCNL1 CCNT2 CCSER2 CCT8 CD164 CD320 CD46 CD63 CDC34 CDC42BPA CDC50A CDC73 CDH6 CDK11B CELF1 CELF2 CEND1 CENPV CEP170 CEP192 CEP85L CEP95 CEP97 CERT1 CFL1 CGA CGGBP1 CHAC1 CHCHD1 CHCHD10 CHCHD6 CHD1 CHD3 CHGB CHMP1A CHMP1B CIAO1 CIAPIN1 CISD2 CKB CLIP1 CLIP4 CLK1 CLK4 CLOCK CLTA CMC2 CNIH2 CNKSR2 CNOT6L CNOT8 CNPPD1 CNPY3 CNR1 COA3 COG5 COMMD9 COPS3 COPS6 COPS9 COQ10B CORO2B CORO7 COX5A COX7B COXFA4 CPE CPEB4 CPLANE1 CPSF6 CPT1C CRMP1 CSK CSTB CSTPP1 CTBP1 CTC1 CTDSPL2 CTNNA1 CTSD CUEDC2 CUL5 CUTA CYB5R1 CYB5R3 CYC1 DCAF17 DCLRE1A DCP2 DCTPP1 DCXR DDAH1 DDRGK1 DDX17 DDX3X DEAF1 DECR1 DEDD DEGS1 DENND1B DENND4C DGKI DGUOK DHCR7 DHX30 DICER1 DLG5 DLX5 DMTF1 DNAJB14 DNAJC30 DNAJC7 DNM3 DNMT3A DOCK10 DOLPP1 DOP1A DPF1 DPY19L4 DPY30 DRG1 DTX3 DUSP28 DXO DYNLL2 DYNLRB1 EAF1 ECHS1 EDC4 EEA1 EEF1AKMT2 EGR1 EID2 EIF3I EIF5A ELK4 ELOC ELOF1 ELOVL2 ELOVL6 EMC3 EMC6 EMC7 EML5 ENO1 ENPP4 ENTPD6 EPB41L2 EPHA3 EPHA5 EPN1 EPS8L2 ERAL1 ERF ERGIC1 ERH ERP29 ESCO1 ESRRG EXOSC4 FABP5 FADS1 FADS2 FAHD1 FAM169A FAM174B FAM20C FAM32A FAR1 FASN FASTKD5 FBXL15 FBXL4 FCHO2 FDFT1 FDX1 FER FEZ1 FH FIZ1 FKBP1A FKBP2 FKBP4 FLOT1 FMN1 FNBP1L FNDC3A FOXN2 FOXRED2 FSCN1 FSTL4 FTO FXR2 FYN GALNT7 GARS1 GATAD2B GBA1 GBA2 GDE1 GDI1 GDPD1 GEMIN2 GEMIN7 GET3 GFER GGPS1 GHITM GLRX3 GLYR1 GNAQ GNB2 GNPTG GOLGA8A GOLM1 GOT2 GPC5 GPHN GPR137 GPX3 GPX4 GRAMD1A GRB2 GSK3A GTF2A1 GTPBP1 H1-10 H1-4 H2AC6 H2AC8 H2AZ1 HAUS3 HCFC2 HDAC5 HDAC9 HEATR1 HERPUD1 HES4 HFM1 HIGD2A HIPK3 HLTF HNRNPAB HNRNPF HNRNPM HNRNPU HOOK3 HRAS HS2ST1 HS3ST2 HSD17B12 HSP90AB1 HSPA8 HSPE1 IBTK ICA1L ID4 IDH2 IDI1 IER2 IFT80 IGF1R IKZF5 IL6ST INA INO80D INSIG1 INTS15 INTS5 IRAK3 ISG20L2 ISY1 ITGB1BP1 ITPA JMJD1C JMJD8 JPT1 JRK JUND KATNBL1 KAZN KCNC2 KDM1A KDM3A KDM8 KIF21A KIF5B KLC1 KLC2 KLF12 KMT2A KMT2C KMT2E KMT5B KNTC1 KRT8 LAMP1 LAMTOR1 LARP1B LATS1 LBH LBR LDHA LDLR LDLRAD4 LHX4 LIG4 LIPG LMAN2 LMO1 LNPEP LRP6 LRRC7 LSM10 LSM3 LSM5 LSS LTAP1 LUC7L3 LYPLA2 LYSET MACF1 MAEA MAF1 MAGEF1 MAN1A2 MAN2A1 MANEAL MAP2K2 MAPK12 MAPK4 MAPKAPK2 MAPRE2 MARCKSL1 MARF1 MARK2 MARS1 MCAT MCM7 MCRIP2 MCTP1 MCTS1 MDH1 MDH2 MED24 MED29 MEF2C MEPCE MFN1 MFSD1 MIB1 MIDEAS MIEN1 MIER1 MIER3 MIX23 MKKS MLF2 MLH3 MLST8 MLXIPL MNMIP1 MOAP1 MPC1 MPDU1 MPHOSPH9 MRPL22 MRPL33 MRPL34 MRPL35 MRPL39 MRPL44 MRPL48 MRPL51 MRPS17 MRPS18B MRPS34 MTCH1 MTHFD2 MTMR6 MTSS2 MTX3 MUL1 MVD MVK MYCBP2 MYL12B MYL6B MYNN MYO9A NAA25 NABP2 NAGPA NANOS1 NARF NAT14 NCALD NCAM2 NCDN NCK2 NDRG4 NDUFA1 NDUFA12 NDUFA8 NDUFAB1 NDUFAF1 NDUFB10 NDUFB2 NDUFB3 NDUFB4 NDUFB6 NDUFS2 NDUFS3 NDUFS6 NDUFS7 NDUFV1 NEB NEFH NEK7 NFAT5 NFU1 NFYC NHERF2 NHLRC2 NHLRC3 NIPBL NLE1 NME1 NMNAT2 NOC2L NOP10 NOSIP NOTCH2 NOTCH4 NPM1 NR1D2 NR2C2 NR2F6 NR4A2 NRP1 NSD3 NSMF NT5M NUDC NUDT16L1 NUDT4 NUFIP2 NUTF2 OAT OCIAD1 ORC5 OSBPL6 OTUB1 OTUD4 OXA1L P2RY1 PACSIN2 PANK3 PAXBP1 PBRM1 PCF11 PCMT1 PCNP PCSK1N PDCD5 PDE4D PDE4DIP PDE8A PDK2 PDS5A PDXP PEAK1 PEBP1 PEPD PFKM PFN1 PGAP6 PHC3 PHF10 PHF13 PHF14 PHF20L1 PHLDA2 PIGP PIK3R1 PINK1 PITHD1 PITPNA PKN2 PLA2G3 PLCD4 PLD3 PLEKHM2 PNISR PNN PNPLA3 PODXL2 POLDIP2 POLDIP3 POLE3 POLR1D POLR1G POLR2E POLR2L POU3F3 PPID PPIL1 PPM1A PPP1CA PPP1R9A PPP2R1A PPP5C PRCC PRDM10 PRDX1 PRDX2 PRDX3 PREB PRELID1 PREPL PRKACB PRKG2 PRMT1 PRNP PRP4K PRR14 PRR7 PRXL2B PSD PSMA3 PSMB1 PSMB6 PSMC2 PSMC5 PSMD3 PSME3 PSPC1 PTBP3 PTGES2 PTGES3 PTPN1 PTPRD PTS PURB PUSL1 PYCR1 PYGO1 QDPR QSER1 R3HDM4 RAB11FIP2 RAB1B RAB30 RAB31 RAB3A RAB5IF RAB7A RAD21 RALGAPA1 RANBP6 RAP2A RAPGEF6 RASIP1 RASSF7 RB1CC1 RBBP6 RBM12B RBM25 RBM26 RBM27 RBM39 RC3H2 RCOR3 REEP2 REPIN1 RETREG2 REV3L RFX3 RFX7 RGPD5 RGS3 RHBDD2 RHEB RIMS2 RIMS3 RMND1 RNF167 RNF187 RNF19A RNF40 RNMT RO60 RPH3A RPL36AL RPL7L1 RPS19BP1 RPS2 RPS26 RPS6KB1 RRM2B RSBN1 RSL1D1 RSPH9 RSU1 RTN4RL1 RUNDC3A RUVBL2 RYR2 S100A6 SACM1L SALL2 SAMD14 SAMM50 SAT2 SCAI SCAMP3 SCAMP5 SCAND1 SCAPER SCD SCO2 SCYL1 SDF2 SEC13 SEC61B SEC61G SECISBP2 SEMA3C SERAC1 SF3B1 SF3B4 SHC1 SHISA5 SIGMAR1 SIX4 SLC12A2 SLC16A3 SLC1A4 SLC25A11 SLC25A33 SLC25A36 SLC25A38 SLC25A4 SLC2A13 SLC35A4 SLC35B1 SLC35B2 SLC35G2 SLC5A6 SLC66A1 SLC7A5 SLK SMARCB1 SMARCD3 SMCHD1 SMDT1 SMG1 SNRNP35 SNRPA SNRPD1 SNX13 SNX25 SON SOS1 SP3 SPAG7 SPCS2 SPHK2 SPOPL SPRED1 SQSTM1 SREBF1 SREK1 SRP14 SRSF11 SSU72 SSX2IP STAM2 STARD4 STIP1 STK24 STK25 STK40 STMN1 STMN3 STRAP STT3B STUB1 SUCO SURF1 SURF2 SURF4 SYN1 SYN3 SYNGR3 SYT13 SYT2 TAF13 TAF9 TAOK1 TARBP1 TASOR TBCE TBL1XR1 TCF4 TECR TENT2 TERF2IP TESK1 TFCP2 TFRC TGFB2 THAP5 THRA THY1 TIA1 TIMM13 TIMM22 TIMM50 TLCD3B TMED2 TMEM106B TMEM115 TMEM127 TMEM135 TMEM208 TMEM250 TMEM259 TMEM38A TMEM67 TMEM70 TMEM97 TMSB10 TMTC3 TNKS TNKS2 TOMM22 TOP2B TPGS1 TRAPPC1 TRAPPC14 TRAPPC2L TRDMT1 TRIB1 TRIM28 TRIM52 TRMT1 TRPM8 TSG101 TSLIG1 TSN TTC3 TUFM TWF1 TXN TXN2 TXNL4A U2AF2 U2SURP UBA6 UBAP2L UBE2E3 UBE2G1 UBE2L3 UBE2M UBE2N UBE2S UBN2 UBR5 UBXN1 UBXN4 UBXN7 UCK2 UFC1 UFL1 UQCRFS1 USB1 USP25 USP34 USP39 UTP11 UTP3 VAMP1 VAMP2 VAT1 VDAC1 VEGFA VGF VMA12 VPS36 VPS37D VPS54 WAPL WARS1 WDR26 WDR27 WDR37 WDR90 WIZ XPO4 XPO6 XRN1 YARS1 YBX2 YIPF2 YIPF3 YWHAB ZBED6 ZBTB10 ZBTB44 ZBTB45 ZBTB6 ZC3H6 ZC3HC1 ZDHHC17 ZDHHC18 ZDHHC20 ZFHX4 ZFP30 ZFY ZFYVE16 ZMAT2 ZNF12 ZNF236 ZNF24 ZNF25 ZNF250 ZNF276 ZNF280D ZNF292 ZNF346 ZNF358 ZNF382 ZNF43 ZNF432 ZNF451 ZNF48 ZNF484 ZNF518A ZNF518B ZNF540 ZNF569 ZNF579 ZNF580 ZNF581 ZNF584 ZNF594 ZNF615 ZNF655 ZNF704 ZNF708 ZNF714 ZNF721 ZNF768 ZNF771 ZNF777 ZNF787 ZNF793 ZNF846 ZNF891 ZZZ3

Column: pgen.1011093.s026.xlsx-Sheet1-Gene_n_120
Genes (105): ACE ACTR1B ADGRV1 AKT3 ASPHD1 ATG13 ATP2A2 BCL11B BCL2L12 BNIP3L C12orf43 CACNA1C CALN1 CISD2 CLCN3 CNTN4 CREB3L4 CRHR1 CSMD1 CUL9 CYP7B1 DARS2 DCC DCLK3 DDHD2 DLGAP2 DNAJA3 DPYD EMB EMX1 ENOX1 EPN2 EYS FAM114A2 FAM216A FURIN GABBR2 GALNT17 GATAD2A GPM6A GRAMD1B GRIN2A GRM1 HYI IL1RAPL1 IMMP2L INO80E IRF3 KANSL1 KIAA1549 KLF6 LRRC4B LSM1 MAD1L1 MAN2A1 MAPK3 MAPT MLXIP MOB4 MRM2 MSI2 MYO19 NAB2 NDFIP2 NEBL NEGR1 NLGN4X NRIP1 NXPH1 OPCML PAK6 PCCB PCDHA2 PCDHA8 PCGF3 PCNX3 PDE4B PDIA3 PJA1 PLCH2 PSMA4 PTPRD R3HDM2 RERE RNASEH2C SACK1D SETD6 SF3B1 SGCD SLC39A8 SLC4A10 SLC9B1 SNAP91 SP4 THAP8 THOC7 TMTC1 TRPC4 TSNARE1 TXNRD1 WDR76 WSCD2 ZNF804A ZNF823 ZNF835

Column: pgen.1011093.s027.xlsx-Sheet1-Gene_n_15
Genes (15): AKT3 BCL2L12 BNIP3L CACNA1C CISD2 CREB3L4 DDHD2 IRF3 MAN2A1 MAPT MYO19 NLGN4X PDIA3 PTPRD SF3B1

Column: pgen.1011093.s029.xlsx-Sheet1-GENE
Genes (300): ABCD2 ABHD6 ACACA ACADVL ACAT1 ACOT7 ACP1 ACSL3 ACSS2 ACTB AHCY AHNAK AHSA1 AK4 AKT2 ALCAM ALDH2 AMBRA1 ANK2 APEX1 APPL1 ARHGDIA ARHGEF12 ARID4B ARL2BP ARPC3 ARPC4 ARPC5L ATAT1 ATIC ATP6AP1 ATP6V0B ATP6V0D1 ATP6V0E2 ATP6V1E1 ATP6V1G1 ATP6V1G2 ATP6V1H AUP1 AURKAIP1 BAG6 BLOC1S2 BNIP3L BOLA3 BPTF BSG CA2 CACNA2D1 CAMK4 CAND1 CAPZB CCNI CCT8 CD46 CD63 CDC42BPA CEND1 CFL1 CHCHD1 CHCHD10 CHCHD6 CHMP1B CIAPIN1 CISD2 CKB CMC2 CNKSR2 CNR1 COA3 COQ10B COX4I1 COX5A COX5B COX6A1 COX6B1 COX7A2 COX7B COX8A COXFA4 CPE CPT1C CSTB CTSD CUTA CYB5A CYB5R1 CYB5R3 CYC1 DCXR DDAH1 DDX3X DEAF1 DECR1 DEGS1 DGUOK DHX30 DICER1 DLST DNAJC7 DNM3 DOCK10 DUSP28 ECHS1 EEA1 EIF3I EML5 ENO1 ENPP4 EPB41L2 EPS8L2 ERAL1 FABP5 FADS1 FAHD1 FAM20C FASN FBXL4 FDX1 FEZ1 FH FKBP4 FLOT1 FSCN1 FYN GALNT7 GBA1 GHITM GNAQ GNB2 GNPTG GOT2 GPX3 GPX4 GRB2 GSK3A HEATR1 HIGD2A HNRNPM HOOK3 HSP90AB1 HSPA8 HSPE1 IDH2 IDH3B IL6ST IRS2 KLC2 LAMP1 LAMTOR1 LDHA LDLR LTAP1 MAN1A2 MAN2A1 MAP2K2 MAPK12 MAPKAPK2 MARCKSL1 MARK2 MDH1 MDH2 ME2 MFN1 MOAP1 MPC1 MRPL22 MRPL33 MRPL34 MRPL35 MRPL39 MRPL48 MRPL51 MTCH1 MTX3 MYCBP2 MYL12B MYL6B NDRG4 NDUFA1 NDUFA12 NDUFA13 NDUFA8 NDUFAB1 NDUFAF1 NDUFB10 NDUFB2 NDUFB3 NDUFB4 NDUFB6 NDUFS2 NDUFS3 NDUFS4 NDUFS5 NDUFS6 NDUFS7 NDUFV1 NEB NFU1 NIPBL NME1 NQO2 NRP1 NT5M NUTF2 OAT OTUB1 OXA1L PACSIN2 PCF11 PCMT1 PDCD5 PDE12 PDE8A PDK2 PEBP1 PEPD PFKM PFN1 PINK1 PITPNA PLD3 POLDIP2 PPP1R3E PPP2R1A PRDX1 PRDX2 PRDX3 PRELID1 PRKACB PRNP PSMA3 PSMB1 PSMB6 PSMC5 PSMD3 PTPN1 PTPRD PTS QDPR RAB7A RHEB RHOA RIMS2 RMND1 RPS2 RPS26 RPS6KB1 RSU1 RTN4RL1 RUVBL2 RYR2 S100A6 SAMM50 SAT2 SCAMP3 SEC13 SECISBP2 SEMA3C SERAC1 SLC12A2 SLC1A4 SLC25A11 SLC25A33 SLC25A36 SLC25A4 SLC2A13 SLC7A5 SLK SMDT1 SPHK2 SQSTM1 STK24 STK25 STK39 STMN1 TAOK1 TFRC THY1 TIMM13 TIMM22 TIMM50 TMEM135 TMEM38A TMEM70 TSG101 TUFM TXN TXN2 UBE2G1 UBE2N UFC1 UQCRC1 UQCRC2 UQCRFS1 UQCRH VAMP1 VDAC1 VPS36 WDR26 YWHAB
